Paper: PMC10880110
Source: Rummagene, which extracts columns of genes from supplementary tables. Genes are given as human symbols even where the study used another organism, and not in the table's order.

Column: mt3c00700.nxml-Table_1-no
Genes (8): ATP5PF F10 F2 F3 F5 F7 F8 F9

Column: mt3c00700.nxml-Table_3-sample; mt3c00700.nxml-Table_5-formulation; mt3c00700.nxml-Table_6-formulation
Genes (6): ATP5PF F10 F2 F3 F5 F8
